Paper: PMC11744723
Source: Rummagene, which extracts columns of genes from supplementary tables. Genes are given as human symbols even where the study used another organism, and not in the table's order.

Column: ADVS-12-2412218-s001.docx-1-Unnamed_1
Genes (7): C6, C12orf57, C9, C7, C4A, C5, SUPT20H

Column: ADVS-12-2412218-s001.docx-2-Unnamed_0
Genes (5): C5, C12orf57, C7, C4A, C9

Column: ADVS-12-2412218-s001.docx-2-Unnamed_2
Genes (6): C5, C4A, C9, SUPT20H, C12orf57, C6
